Source: Rummagene, which extracts columns of genes from supplementary tables. Genes are given as human symbols even where the study used another organism, and not in the table's order.

Genes (2411): AAMDC, ABCA10, ABCA13, ABCA3, ABCA4, ABCA5, ABHD17C, ABHD5, ABL1, ABLIM1, ABR, ABTB3, ACSBG1, ACSL3, ACSL4, ACTN1, ACTR3C, ACVR1, ACVR1C, ADAM23, ADAM33, ADAMTS17, ADAMTS2, ADAMTS7, ADARB1, ADARB2, ADCY2, ADCY5, ADCY8, ADD3, ADGRA1, ADGRB2, ADGRB3, ADGRF3, ADGRL1, ADGRL2, ADGRL3, ADK, ADNP, ADNP2, ADRA1A, ADTRP, AEN, AFF1, AFF2, AFF3, AFF4, AGGF1, AGRN, AGT, AGTPBP1, AHCTF1, AHCYL2, AHDC1, AHR, AHRR, AIG1, AJAP1, AK5, AKAP13, AKAP19, ALDH1A2, ALDOC, ALK, ALX4, AMD1, AMMECR1, AMOT, AMOTL1, AMZ1, ANG, ANGPT2, ANK1, ANK3, ANKRD13B, ANKRD18B, ANKRD28, ANKRD30B, ANKRD30BL, ANKRD36C, ANKRD44, ANKRD50, ANKRD55, ANKRD6, ANKS1B, ANO10, ANO2, ANO3, ANO5, ANOS1, ANTXR2, ANXA4, AP1S2, AP3S1, AP4S1, APBA1, APBB2, APCDD1, APEX2, APOD, APOL3, APP, AQP4, ARAP2, ARFGEF2, ARFGEF3, ARHGAP12, ARHGAP20, ARHGAP24, ARHGAP26, ARHGAP6, ARHGEF10, ARHGEF28, ARHGEF3, ARHGEF40, ARHGEF6, ARID3B, ARID3C, ARID5B, ARK2C, ARL17B, ARL4C, ARL5C, ARL6, ARNT2, ARPP21, ARSJ, ART3, ARX, ASAP1, ASAP2, ASPSCR1, ASTN1, ASXL2, ASXL3, ATF2, ATF7, ATG10, ATG5, ATL1, ATOSA, ATP11B, ATP1A2, ATP1A3, ATP1B3, ATP2B2, ATP2B4, ATP2C1, ATP7B, ATP8A1, ATP8B1, ATRNL1, ATXN1, ATXN7, AUTS2, AVPR1A, AZIN2, B3GAT1, B3GLCT, B3GNT2, B4GALT6, BAALC, BACE2, BACH1, BACH2, BANP, BARD1, BASP1, BATF2, BAZ1A, BAZ2B, BBS9, BBX, BCAM, BCAR3, BCL10, BCL11A, BCL11B, BCL3, BCLAF1, BDP1, BEND3, BEND6, BEND7, BEX1, BEX2, BHLHE40, BHLHE41, BICC1, BICD1, BICDL1, BIN1, BLM, BMAL1, BMAL2, BMPER, BMPR1A, BMPR1B, BNC2, BPTF, BRINP1, BRINP2, BRINP3, BTBD10, BTBD8, BTBD9, BUB1, C11orf87, C19orf47, C1GALT1, C1QC, C1QL1, C1orf21, C2, C21orf91, C3, C3orf52, C5orf58, CA10, CA2, CA8, CACHD1, CACNA1C, CACNA1D, CACNA1E, CACNA1G, CACNA2D1, CACNA2D3, CACNB2, CACNB4, CACNG2, CACNG4, CACNG8, CADM1, CADM2, CADPS, CADPS2, CALCR, CALM1, CALN1, CAMK1D, CAMK2D, CAMK2G, CAMKK2, CANX, CAPRIN2, CAPS2, CARD11, CASKIN1, CAST, CBFA2T2, CBFA2T3, CBLB, CBLN2, CBLN4, CBX7, CCDC136, CCDC158, CCDC166, CCDC170, CCDC3, CCDC71L, CCDC85A, CCDC88A, CCND2, CCNE2, CCNH, CCNI, CCNT2, CCSAP, CCSER1, CD36, CD44, CD58, CD59, CD74, CD79A, CDC14A, CDC14B, CDC40, CDC42EP3, CDC42SE2, CDCA7, CDCP1, CDH10, CDH11, CDH12, CDH18, CDH2, CDH20, CDH22, CDH4, CDH6, CDH7, CDH8, CDH9, CDIN1, CDK14, CDK19, CDK6, CDK8, CDKL1, CDKL5, CDKN2A, CDON, CDR2, CDS1, CDYL2, CEBPD, CEBPG, CELF4, CELF5, CEP112, CEP120, CEP126, CEP162, CEP83, CEP85L, CERS2, CERS4, CERS6, CFAP61, CFAP77, CHAMP1, CHD1, CHD2, CHD5, CHEK1, CHN1, CHRM2, CHRM5, CHST11, CHSY3, CIMIP5, CITED2, CKAP2, CKB, CLCN4, CLDN1, CLDN12, CLDN7, CLEC2L, CLEC4A, CLEC4D, CLIP3, CLIP4, CLMP, CLOCK, CLSTN2, CLVS2, CMSS1, CNBD1, CNDP1, CNIH3, CNKSR2, CNKSR3, CNNM1, CNOT2, CNOT4, CNOT6, CNTN1, CNTN3, CNTN4, CNTN5, CNTNAP1, CNTNAP3B, CNTNAP4, CNTNAP5, COBLL1, COL11A1, COL12A1, COL17A1, COL19A1, COL23A1, COL24A1, COL25A1, COL26A1, COL4A2, COL4A6, COL5A2, COL6A1, COL8A1, COLEC12, CORO2B, CPE, CPEB1, CPEB2, CPM, CPNE4, CPNE8, CRACDL, CRB1, CREB1, CREB3L2, CREBL2, CREBZF, CREM, CRHBP, CRHR2, CRIM1, CRISPLD1, CRLF1, CRMP1, CRYAB, CSGALNACT1, CSMD1, CSMD2, CSMD3, CSNK1G3, CSRNP3, CTBP2, CTCF, CTCFL, CTHRC1, CTIF, CTNNA2, CTNNB1, CTNND2, CTTN, CTTNBP2, CTXN1, CUEDC1, CUL4A, CUX1, CUX2, CUZD1, CXCL12, CXXC4, CXXC5, CXorf38, CYFIP2, CYP1B1, CYP26A1, CYP2C19, CYP2D6, CYRIA, CYRIB, CYS1, CYYR1, DAB1, DACH1, DAG1, DAPK1, DBF4, DCAF6, DCAF7, DCBLD2, DCC, DCDC1, DCLK1, DCLK2, DDAH1, DDIT4L, DDX21, DDX4, DDX60, DDX60L, DENND1B, DENND2B, DENND2C, DEPTOR, DGAT2, DGKG, DGKH, DGKI, DHDH, DHRS3, DIAPH2, DIDO1, DIO2, DIS3, DISP1, DLC1, DLEU7, DLG2, DLG3, DLGAP1, DLGAP2, DLL4, DLX1, DLX2, DLX4, DLX6, DMD, DMRT2, DMRTA2, DMXL2, DNAH7, DNAJA4, DNAJB5, DNAJC1, DNAJC21, DNAJC6, DNM3, DNMT3A, DNMT3B, DOCK4, DOCK5, DOCK6, DOK5, DOK6, DPF1, DPF3, DPP10, DPP6, DPY19L1, DPY19L2, DPY30, DPYSL3, DPYSL5, DR1, DRC8, DSCAML1, DSE, DST, DTNA, DTWD2, DTX1, DTX4, DUS3L, DUSP16, DYNC1I1, DZANK1, DZIP1, E4F1, EBF4, ECEL1, ECM2, EDIL3, EDN1, EDNRA, EEF1D, EEIG2, EFNA5, EFNB2, EGFR, EGLN3, EHBP1, EIF4G2, ELAVL2, ELAVL4, ELF1, ELF2, ELFN1, ELK4, ELMO1, ELMOD1, ELN, ELOVL2, ELOVL4, ELOVL6, ELOVL7, EMILIN1, EML1, EML6, EN2, ENAH, ENC1, ENO1, ENOX1, ENOX2, ENPP2, ENTREP2, EOMES, EP300, EPB41, EPB41L1, EPB41L2, EPB41L3, EPB41L4A, EPB41L4B, EPB41L5, EPC2, EPDR1, EPHA3, EPHA4, EPHA5, EPHA6, EPHB6, EPS15, EPS8, ERBB4, ERBIN, ERC2, ERF, ERI1, ERICH1, ERICH3, ERRFI1, ESCO1, ESR2, ESRRB, ESRRG, ETS2, ETV1, ETV2, ETV3, ETV6, EVA1C, EWSR1, EXOSC9, EXT1, EXTL3, EYA2, EYA4, EZH2, F13A1, FAM110B, FAM111A, FAM117A, FAM135A, FAM135B, FAM13A, FAM153A, FAM162B, FAM168A, FAM169A, FAM184B, FAM20B, FAM53B, FAM78B, FAM81A, FANCC, FANK1, FAR2, FARP1, FAT1, FAT3, FAT4, FBLN7, FBN1, FBN2, FBXL17, FBXL19, FBXL7, FBXO16, FBXO17, FBXO32, FBXW7, FCN3, FDFT1, FER, FERMT2, FGF10, FGF11, FGF12, FGF14, FGF5, FGF9, FGFR2, FGGY, FGL1, FHL1, FHL2, FHOD3, FIGN, FILIP1, FIP1L1, FIZ1, FKBP5, FKBP7, FLRT2, FLT3, FMN1, FMNL2, FN3KRP, FNBP1L, FNDC3A, FNDC3B, FNIP2, FOSL1, FOSL2, FOXB1, FOXE3, FOXF1, FOXG1, FOXJ2, FOXJ3, FOXK1, FOXN2, FOXN3, FOXO1, FOXO3, FOXP1, FOXP2, FRAS1, FREM2, FRMD3, FRMD4A, FRMD5, FRMD6, FRMPD4, FRY, FRYL, FRZB, FST, FSTL4, FSTL5, FTCD, FTCDNL1, FUT8, FUT9, FXYD1, FYN, FZD3, FZD8, GAB2, GABBR1, GABBR2, GABPB1, GABRA1, GABRA2, GABRA3, GABRA4, GABRA5, GABRB1, GABRB3, GABRG2, GABRG3, GADD45A, GAK, GALNT13, GALNT3, GALNT7, GALNT9, GALNTL6, GALR1, GAP43, GAPDH, GAREM1, GAS2, GAS2L3, GATAD1, GATAD2A, GBE1, GBP2, GCNT2, GDNF, GEN1, GFAP, GFOD1, GFRA2, GIPC2, GJA1, GJB6, GK, GKAP1, GLCCI1, GLCE, GLI3, GLI4, GLIS1, GLIS2, GLIS3, GLP2R, GLRA2, GLRB, GMEB2, GNA14, GNAI1, GNAL, GNAO1, GNAS, GNB4, GNG12, GNG4, GNG5, GNS, GOLGA8A, GOLGA8B, GOLIM4, GPAT3, GPBP1L1, GPC5, GPC6, GPM6A, GPR137C, GPR155, GPR158, GPR162, GPR176, GPR22, GPR4, GPR63, GPRASP1, GPRIN3, GRAMD1B, GRAMD4, GRB10, GRB14, GREB1L, GREM1, GRIA1, GRIA2, GRIA3, GRIA4, GRID2, GRIK1, GRIK4, GRIN2A, GRIN3A, GRIP1, GRK3, GRM1, GRM5, GRM7, GRM8, GSAP, GSC, GSTCD, GSTM3, GSTO2, GTF2A1, GTF2A2, GTF2I, GTF3A, GTF3C5, GTPBP1, GUCY1A2, GULP1, GYPC, GYS2, H1-2, H2AC6, HABP2, HACD4, HAPLN1, HBP1, HCN1, HDAC11, HDAC2, HDAC4, HDAC8, HDAC9, HDX, HEATR5A, HECTD4, HECW1, HECW2, HES1, HES5, HFM1, HHAT, HHEX, HIC1, HIF3A, HIPK3, HIVEP1, HIVEP2, HIVEP3, HLA-A, HLA-E, HLCS, HLF, HMBOX1, HMCES, HMG20A, HMGB2, HMGXB3, HMGXB4, HMOX1, HMSD, HMX3, HNF1A, HNRNPA0, HNRNPH3, HNRNPLL, HOATZ, HOMER1, HOOK1, HOXC4, HOXD3, HP1BP3, HPN, HPS4, HPSE, HPSE2, HRC, HRH2, HRK, HS3ST1, HS3ST4, HS6ST3, HSD17B12, HSF2, HSP90AA1, HSP90AB1, HSPA8, HSPG2, HTR1A, HTR1E, HTR2C, HTR3B, HTR4, HUNK, HYCC1, ICA1, ID3, ID4, IER5L, IFI16, IFI30, IFIT5, IFT54, IFT80, IGDCC4, IGF1R, IGFBP2, IGFBP7, IGSF11, IGSF21, IKBIP, IKZF2, IKZF3, IKZF4, IL15, IL16, IL1RAPL1, IL1RAPL2, IL36R, IL4I1, IL6ST, ING4, INPP4B, INPP5F, INSIG2, INTS6, INTS6L, IP6K1, IQGAP2, IQSEC1, IRF1, IRF2, IRF9, IRS1, IRS2, ITCH, ITGA1, ITGA4, ITGAV, ITGB1, ITGB8, ITIH5, ITM2A, ITM2B, ITPK1, ITPR1, ITPRIPL2, JADE1, JAK1, JAK2, JARID2, JAZF1, JDP2, JPH1, JPH4, JUNB, JUND, KALRN, KANK1, KAT2B, KAT6B, KATNAL1, KCNA4, KCNB2, KCNC2, KCND2, KCND3, KCNG1, KCNH1, KCNH3, KCNH5, KCNH7, KCNH8, KCNIP1, KCNIP2, KCNIP4, KCNJ2, KCNJ3, KCNJ6, KCNJ9, KCNK12, KCNK2, KCNMA1, KCNMB4, KCNN2, KCNQ3, KCNQ5, KCNS3, KCNT2, KCNV1, KCTD1, KCTD8, KDM1B, KDM2A, KDM3A, KDM4B, KDM4C, KEL, KHDRBS2, KHDRBS3, KIAA0040, KIAA0319, KIAA0408, KIAA0930, KIAA1217, KIAA1958, KIAA2013, KIF13B, KIF14, KIF1A, KIF21A, KIF26B, KIF6, KIRREL3, KIT, KLF1, KLF11, KLF13, KLF3, KLF4, KLF5, KLF8, KLF9, KLHL1, KLHL13, KLHL14, KLHL2, KLHL29, KLHL32, KLHL5, KLHL8, KMT2A, KMT2B, KNDC1, KREMEN1, KRT12, KRTAP5-11, KSR2, L3MBTL3, L3MBTL4, LAMC1, LAMP5, LARP1, LARP1B, LCA5, LCLAT1, LCOR, LCORL, LDB1, LDLRAD4, LDLRAP1, LEPR, LGALS3, LGALS9, LGI1, LGR4, LHFPL2, LHX1, LHX2, LHX6, LIFR, LILRB5, LIMCH1, LIN28B, LIN7A, LINGO1, LINGO2, LMCD1, LMNTD1, LMO1, LMO3, LMO7, LNPEP, LONRF1, LONRF2, LPAR1, LPGAT1, LPL, LPP, LRFN5, LRP12, LRP1B, LRRC17, LRRC3B, LRRC4, LRRC4C, LRRC8B, LRRC8C, LRRC8D, LRRC9, LRRFIP1, LRRK1, LRRK2, LRRN1, LRRN2, LSAMP, LTA, LTBP1, LURAP1L, LUZP2, LYPD6, LYPD6B, LZTS1, MAB21L1, MACIR, MACROD2, MAFB, MAGEA8, MAGED1, MAGI1, MAGI3, MAML3, MAMLD1, MAN1A1, MAN2A1, MAP1B, MAP2, MAP3K1, MAP3K5, MAP7, MAPK4, MAPK8, MAPKAPK3, MAPKBP1, MAPRE2, MAPRE3, MAPT, MARCHF1, MARCHF11, MARCHF3, MARCHF4, MARCHF8, MARK1, MASP1, MAST1, MAST2, MAST3, MAST4, MATN3, MAX, MBD2, MBNL2, MBNL3, MBOAT2, MBP, MCF2L, MCHR2, MCTP1, MDGA2, MDM2, ME1, MECP2, MED12L, MED9, MEF2A, MEF2C, MEF2D, MEGF11, MEIS2, MEIS3, MEOX1, MEOX2, MESP2, MEST, METAP1, METTL24, METTL3, MEX3C, MFAP3L, MFAP4, MFAP5, MFSD2A, MGA, MGAT4A, MIB1, MICAL2, MICAL3, MID1, MIOS, MIPOL1, MIS12, MITF, MLF1, MLLT10, MLLT11, MLLT3, MLX, MLXIPL, MME, MMP16, MMP17, MMS22L, MNT, MOB3B, MOK, MORC1, MORF4L2, MPDZ, MPP7, MPPE1, MPPED1, MPPED2, MRAP2, MROH7, MSANTD3, MT1E, MT1X, MTA3, MTBP, MTF1, MTF2, MTSS1, MTUS1, MTUS2, MUCL1, MXD1, MXI1, MYB, MYEF2, MYL4, MYL9, MYO16, MYO1B, MYO1E, MYO3A, MYO6, MYOM2, MYRIP, MYT1L, N4BP2, NAALADL2, NACA, NALF1, NAP1L1, NAV2, NBEA, NCALD, NCAM1, NCAM2, NCK2, NCOA1, NCOA2, NCOA3, NCOR1, NCOR2, NDRG1, NDRG2, NDST3, NEB, NEBL, NECAB1, NECTIN3, NEDD4, NEDD4L, NEFH, NEFL, NEGR1, NEK10, NEK7, NELFA, NELL1, NETO1, NETO2, NEUROD1, NEXN, NF1, NFASC, NFAT5, NFATC1, NFATC3, NFATC4, NFE2L2, NFIA, NFIB, NFIC, NFIX, NFKB1, NFX1, NFYA, NFYB, NFYC, NGF, NHLH2, NHSL2, NIM1K, NIN, NINL, NIPAL2, NKAIN2, NKX2-8, NKX3-1, NLGN1, NLGN4X, NLGN4Y, NLK, NLRC5, NME2, NME5, NMRAL1, NMU, NOL4, NOS1AP, NOVA1, NOX5, NPAS2, NPAS3, NPM1, NPNT, NPTX1, NPTX2, NPW, NR1D2, NR2C1, NR2C2, NR2E1, NR2F2, NR3C2, NR6A1, NRCAM, NREP, NRF1, NRP1, NRP2, NRXN2, NRXN3, NTM, NTN1, NTN4, NTRK2, NUAK1, NUCB2, NUDT4, NUMBL, NUP107, NUP37, NUP93, NWD2, NXN, NXPH1, NYAP2, OAF, OAZ1, OCA2, OLFM1, OLFM2, OLFM3, OLIG2, OPCML, OPRM1, OR1L8, OR2AG2, OR2L3, OSBPL10, OSBPL3, OSBPL6, OSBPL8, OTUD4, OTUD7B, OVOL2, OVOL3, P2RX7, P2RY14, P4HA1, PACRG, PAK1, PAK3, PALD1, PALLD, PALM2AKAP2, PAM, PAMR1, PAPPA, PAQR8, PARD3, PARM1, PARP12, PARP8, PARP9, PATJ, PAX7, PAX8, PBX1, PBX2, PBX3, PCDH10, PCDH11Y, PCDH15, PCDH17, PCDH19, PCDH7, PCDH9, PCDHA13, PCDHB2, PCED1B, PCGF5, PCLO, PCNX4, PCSK2, PCSK5, PCSK6, PCTP, PDCD10, PDE10A, PDE11A, PDE1A, PDE1C, PDE4C, PDE4D, PDE4DIP, PDE7A, PDE8B, PDGFC, PDLIM5, PDS5A, PDS5B, PDZD2, PDZRN3, PDZRN4, PEAK1, PEG3, PELI1, PELI2, PEX14, PEX5L, PFKFB4, PGAP1, PGAP4, PGBD5, PGR, PHACTR1, PHACTR2, PHACTR3, PHF1, PHF12, PHF2, PHF21A, PHF21B, PHF24, PHF8, PHIP, PHLDB2, PHLPP1, PHTF1, PHYHIP, PHYHIPL, PID1, PIEZO2, PIK3C2A, PIK3C3, PIK3CA, PIK3R1, PIM3, PINX1, PIP5K1B, PITPNC1, PITPNM2, PIWIL3, PKD2L1, PKIA, PKIB, PKNOX1, PKNOX2, PKP4, PLAG1, PLAGL1, PLCB4, PLCL1, PLCXD3, PLD1, PLD4, PLD5, PLEKHA1, PLEKHA2, PLEKHA5, PLEKHA6, PLEKHG1, PLLP, PLOD2, PLPP1, PLPPR1, PLPPR5, PLS3, PLSCR2, PLSCR4, PLXDC2, PLXNA4, PMP22, PNMA6A, POU2F1, POU3F2, POU3F3, POU6F1, POU6F2, PPARA, PPARG, PPARGC1A, PPFIA2, PPFIA4, PPFIBP1, PPFIBP2, PPM1A, PPM1B, PPM1E, PPM1H, PPM1L, PPME1, PPP1R10, PPP1R13B, PPP1R9A, PPP2R2B, PPP2R5A, PPP3CA, PPP3R1, PPP4R4, PPP6R2, PQBP1, PRB1, PRDM1, PRDM10, PRDM2, PRDM4, PRDM5, PRICKLE1, PRICKLE2, PRKAA2, PRKACB, PRKAG2, PRKAR1A, PRKAR2B, PRKCB, PRKCG, PRKCH, PRKCZ, PRKD1, PRKG1, PRNP, PROX1, PRR16, PRRG1, PRSS3, PRSS38, PRTG, PRUNE2, PSD3, PSMA6, PSMA8, PSMD14, PTCHD1, PTCHD4, PTGDR2, PTGS1, PTH2R, PTK2, PTK2B, PTPDC1, PTPN13, PTPN14, PTPN20, PTPN4, PTPN6, PTPRD, PTPRG, PTPRH, PTPRK, PTPRM, PTPRN2, PTPRO, PTPRR, PTPRS, PTPRT, PTPRZ1, PUM3, PURA, PXK, PXYLP1, PYGL, PYGO1, QKI, QPCT, QSOX2, QTMAN, R3HDM1, RAB14, RAB18, RAB27A, RAB27B, RAB31, RAB3B, RAB3C, RAB3IP, RAB40B, RAB40C, RAB7A, RABGAP1L, RAD21, RAET1L, RAI14, RALA, RALGPS1, RALGPS2, RALYL, RAMP2, RAP1GAP, RAP1GDS1, RAP2A, RAPGEF4, RAPGEF5, RAPH1, RARA, RARB, RARG, RASA2, RASA4B, RASAL1, RASAL2, RASGEF1B, RASGRF1, RASGRF2, RASSF3, RASSF8, RB1, RBAK, RBFOX1, RBFOX2, RBFOX3, RBM17, RBM8A, RBMS1, RBP7, RBPJ, RBPMS, RCAN1, RCAN2, RCAN3, REL, RELA, RELB, RERG, REV3L, RFX1, RFX2, RFX3, RFX5, RFX7, RFXAP, RGMB, RGN, RGS16, RGS17, RGS4, RGS6, RGS7, RHBDD1, RHOBTB1, RHOBTB3, RHOH, RILPL2, RIMS1, RIMS2, RIOK2, RIT2, RMDN2, RNF122, RNF138, RNF144A, RNF180, RNF182, RNF20, RNF212, RNF217, RNF220, RNF24, RNF38, RNFT2, ROBO1, ROBO2, ROCK2, RORA, RORB, RPH3AL, RPL26, RPL4, RPP25, RPS27A, RPS6KA3, RPS6KA5, RPS8, RRAGD, RREB1, RS1, RSPO1, RSPO2, RSRP1, RTKN2, RTN1, RTN2, RTTN, RUFY3, RUNDC3B, RUNX1, RUNX1T1, RUNX2, RUNX3, RXRA, RYR2, RYR3, S100A10, S100B, SALL3, SAMD12, SAMD3, SAMD4A, SAMTOR, SAT1, SATB1, SATB2, SCD, SCD5, SCMH1, SCML2, SCN1A, SCN8A, SCN9A, SCRT2, SCTR, SCX, SDK1, SDK2, SDR16C5, SEC22A, SEC24D, SEC62, SEL1L2, SEL1L3, SEMA3C, SEMA4A, SEMA5A, SEMA5B, SEMA6A, SEMA6D, SERGEF, SERPINE2, SERPING1, SERPINI1, SERTAD2, SESN1, SESN3, SETBP1, SETDB1, SEZ6L, SFMBT1, SFMBT2, SFPQ, SFRP1, SFT2D1, SGCG, SGCZ, SGK1, SGMS1, SGO2, SH3GL2, SH3KBP1, SH3RF1, SHANK2, SHB, SHC3, SHISA6, SHROOM1, SIAH3, SIK2, SIK3, SIM2, SIX1, SIX4, SKAP2, SKOR2, SLC12A2, SLC12A6, SLC12A8, SLC16A1, SLC16A10, SLC16A2, SLC16A7, SLC16A9, SLC17A8, SLC1A2, SLC1A3, SLC20A2, SLC22A14, SLC22A23, SLC23A2, SLC24A3, SLC24A4, SLC26A4, SLC2A13, SLC2A3, SLC35D4, SLC35F1, SLC35F3, SLC35F4, SLC35G1, SLC38A11, SLC38A8, SLC38A9, SLC39A10, SLC39A8, SLC40A1, SLC41A2, SLC44A1, SLC44A5, SLC4A10, SLC4A4, SLC4A8, SLC51A, SLC5A3, SLC5A8, SLC6A12, SLC6A15, SLC6A17, SLC6A8, SLC7A1, SLC7A14, SLC7A2, SLC8A3, SLC9A7, SLC9A9, SLC9C1, SLCO2B1, SLCO4C1, SLCO5A1, SLIT2, SLITRK3, SLITRK4, SLITRK5, SLK, SLX4IP, SMAD1, SMAD2, SMAD3, SMAD4, SMAD5, SMAD9, SMAP2, SMARCA1, SMARCA2, SMARCA5, SMARCC1, SMARCC2, SMG7, SMIM1, SMOC2, SMURF1, SMYD1, SMYD3, SNAP25, SNAP91, SNCA, SNCAIP, SNED1, SNRPB2, SNRPN, SNTG1, SNX25, SNX32, SOAT1, SOBP, SORBS2, SORCS3, SOX1, SOX10, SOX11, SOX13, SOX18, SOX2, SOX30, SOX5, SOX6, SP1, SP100, SP110, SP3, SP5, SP9, SPAG1, SPARCL1, SPAST, SPATA6, SPATS2, SPATS2L, SPECC1, SPI1, SPOCK3, SPON1, SPRED1, SPRED2, SPSB1, SPTBN1, SPTBN4, SREBF1, SREBF2, SRGAP1, SRP14, SRRM3, SRRM4, SRSF7, SSBP2, SSH2, SSUH2, SSX2IP, ST18, ST3GAL6, ST6GAL1, ST6GAL2, ST6GALNAC5, ST7, ST8SIA2, ST8SIA4, STAG2, STAMBPL1, STAT1, STAT3, STAT5B, STAU2, STEAP2, STIM1, STK10, STK3, STK32B, STK33, STK38L, STK39, STMN1, STMN2, STON2, STOX2, STRADB, STRBP, STS, STT3B, STXBP1, STXBP5, STXBP5L, STXBP6, STYX, SULF1, SULF2, SULT1E1, SUPT3H, SUSD1, SUSD4, SUSD6, SUV39H2, SV2A, SV2B, SV2C, SWAP70, SWT1, SYBU, SYCP2, SYN3, SYNDIG1, SYNE2, SYNPO2, SYNPR, SYPL2, SYT1, SYT10, SYT11, SYT14, SYT2, SYT7, SYT9, SYTL2, SYTL3, SYTL5, TAB2, TACR3, TAF1, TAF6, TAF7, TAL1, TANC1, TASP1, TAX1BP1, TBC1D1, TBC1D16, TBC1D19, TBC1D4, TBL1X, TBL1XR1, TBP, TBPL1, TBX18, TBX3, TBX4, TCEAL6, TCERG1L, TCF12, TCF24, TCF4, TCF7L2, TDRP, TEAD1, TEAD3, TEAD4, TEKT3, TENM2, TENM4, TERF1, TESPA1, TET1, TET2, TFDP1, TFDP2, TFEB, TFPI, TGFA, TGFB2, TGFBR1, TGFBR3, TGIF1, THBD, THOC2, THOC3, THRA, THRB, THSD7A, THSD7B, TIA1, TICAM1, TIGAR, TIGD1, TIGD4, TIMP2, TINCR, TJP2, TLE1, TLE4, TLK1, TLL1, TM6SF2, TM9SF3, TMCC1, TMCC3, TMEFF1, TMEFF2, TMEM106A, TMEM108, TMEM117, TMEM132B, TMEM132D, TMEM141, TMEM150C, TMEM158, TMEM163, TMEM164, TMEM170B, TMEM178A, TMEM179, TMEM196, TMEM229A, TMEM260, TMEM263, TMEM266, TMEM47, TMEM54, TMEM64, TMIGD3, TMOD1, TMTC1, TMTC2, TMTC3, TMTC4, TNFAIP8, TNFRSF10B, TNFRSF19, TNFRSF21, TNIK, TNR, TNS1, TOB2, TOM1, TOPORS, TOX, TOX2, TOX3, TPK1, TPPP, TPRG1, TPT1, TRABD2A, TRAF2, TRAF3, TRERF1, TRHDE, TRIB1, TRIB3, TRIM28, TRIM66, TRIM9, TRIP10, TRIQK, TRO, TRPC3, TRPC4, TRPM3, TRPM4, TRPS1, TSC22D1, TSC22D2, TSHZ2, TSHZ3, TSKS, TTC28, TTLL13, TTLL7, TUBA1C, TXNIP, UBAP2, UBE2E1, UBE2E2, UBE2E3, UBE2K, UBE2M, UBE2V1, UBTF, UCN2, UGCG, UGGT2, UGP2, UIMC1, UNC13A, UNC5C, UNC5D, UNC80, USP12, USP25, USP3, USP43, USP45, USP46, USP53, USP6NL, UST, UTRN, VAMP2, VAMP3, VAV3, VAX1, VCAN, VEGFA, VEGFC, VEPH1, VEZF1, VGF, VGLL3, VGLL4, VIP, VKORC1L1, VOPP1, VPS13A, VPS26B, VPS33A, VPS53, VRK2, VSIG4, VSNL1, VWC2, WASF1, WASF3, WBP4, WDFY4, WDR17, WDR19, WDR24, WDR35, WDR83, WIPF1, WIPF3, WIPI1, WNK3, WNT2B, WTAP, WWC1, WWC2, WWOX, WWP1, XBP1, XKR4, XKR6, XPO7, XPR1, XYLT1, YES1, YWHAB, YWHAE, YWHAZ, YY1, YY2, ZBBX, ZBTB1, ZBTB10, ZBTB11, ZBTB16, ZBTB18, ZBTB2, ZBTB20, ZBTB21, ZBTB24, ZBTB25, ZBTB26, ZBTB37, ZBTB44, ZBTB5, ZBTB6, ZBTB7A, ZBTB7B, ZBTB7C, ZC3H12C, ZC4H2, ZCCHC2, ZCCHC7, ZDBF2, ZDHHC11, ZDHHC14, ZDHHC2, ZDHHC5, ZEB1, ZEB2, ZFAT, ZFHX3, ZFHX4, ZFP14, ZFP30, ZFP62, ZFP64, ZFPM1, ZFPM2, ZFX, ZFY, ZFYVE28, ZHX1, ZHX3, ZIM2, ZKSCAN1, ZKSCAN2, ZKSCAN5, ZMAT4, ZMYND8, ZNF143, ZNF148, ZNF155, ZNF160, ZNF175, ZNF202, ZNF207, ZNF219, ZNF223, ZNF224, ZNF226, ZNF227, ZNF234, ZNF24, ZNF248, ZNF25, ZNF251, ZNF257, ZNF260, ZNF263, ZNF264, ZNF273, ZNF275, ZNF277, ZNF280D, ZNF282, ZNF286A, ZNF3, ZNF300, ZNF302, ZNF326, ZNF33A, ZNF34, ZNF343, ZNF345, ZNF350, ZNF354A, ZNF358, ZNF362, ZNF366, ZNF37A, ZNF385B, ZNF391, ZNF396, ZNF397, ZNF398, ZNF41, ZNF414, ZNF418, ZNF419, ZNF420, ZNF423, ZNF429, ZNF430, ZNF431, ZNF432, ZNF438, ZNF44, ZNF444, ZNF445, ZNF45, ZNF451, ZNF460, ZNF461, ZNF462, ZNF467, ZNF469, ZNF470, ZNF48, ZNF486, ZNF497, ZNF510, ZNF511, ZNF512B, ZNF514, ZNF516, ZNF518A, ZNF519, ZNF521, ZNF532, ZNF536, ZNF544, ZNF546, ZNF554, ZNF558, ZNF567, ZNF571, ZNF573, ZNF574, ZNF577, ZNF580, ZNF585A, ZNF586, ZNF587, ZNF587B, ZNF592, ZNF594, ZNF596, ZNF600, ZNF605, ZNF607, ZNF608, ZNF611, ZNF615, ZNF616, ZNF618, ZNF623, ZNF630, ZNF639, ZNF644, ZNF652, ZNF664, ZNF667, ZNF670, ZNF675, ZNF680, ZNF681, ZNF69, ZNF697, ZNF699, ZNF703, ZNF704, ZNF706, ZNF709, ZNF71, ZNF711, ZNF714, ZNF717, ZNF74, ZNF766, ZNF77, ZNF775, ZNF777, ZNF780B, ZNF792, ZNF80, ZNF800, ZNF804B, ZNF821, ZNF827, ZNF83, ZNF84, ZNF846, ZNF860, ZNF883, ZNF891, ZNF91, ZNF92, ZNRF1, ZNRF2, ZNRF3, ZSCAN12, ZSCAN18, ZSCAN20, ZSCAN21, ZSCAN26, ZSCAN9, ZSWIM2, ZSWIM6, ZXDA, ZXDC
Column: mmc7.xlsx-Top_Decile_SCZ-Gene

Genes (241): ADCY2, ADGRB3, ADNP, ADNP2, ADRA1A, AFF4, AHI1, ANKS1B, AP3S1, APBA1, ARHGAP12, ARNT2, ASXL3, ATF2, ATG10, ATRNL1, BACH1, BACH2, BBX, BCLAF1, BMAL1, BMPR1A, CACNA1G, CADM2, CAMK2D, CCSER1, CDC14B, CDH18, CDH8, CDK14, CDKL5, CHD1, CHN1, CHRM2, CHSY3, CLOCK, CNOT4, CNTN4, CNTNAP2, CNTNAP5, CREB1, CREM, CSMD1, CTNND2, CUX2, CYFIP2, DCC, DLG1, DOK6, DPP6, DTNA, ELF2, ELMOD1, ENOX1, EPHA3, EPHA4, EPHA6, ESRRG, FBXL7, FBXW7, FER, FGF12, FLRT2, FOXJ3, FOXN3, FOXO1, FOXO3, FOXP1, FOXP2, FUT9, GALNT13, GALNT7, GPC6, GPR155, GPR158, GRIA4, GRIN2B, GRM3, GRM5, GTF2I, HBP1, HDAC9, HECW1, HIVEP1, HLCS, HMBOX1, HNRNPH3, HP1BP3, HS6ST3, IRF2, JARID2, JAZF1, KALRN, KAT6B, KCNB2, KCNIP4, KCNQ5, KCTD1, KDM2A, KDM4C, KHDRBS2, KIAA1217, KLF12, KMT2A, LCOR, LCORL, LIN7A, LRRC4C, MAML3, MAN1A1, MAP2, MAPK4, MAPK8, MAPRE2, MARK1, MEF2C, MEF2D, MGA, MLLT10, MXI1, MYRIP, NAP1L1, NCOA2, NCOA3, NCOR1, NETO1, NFIA, NFIB, NLGN1, NLGN4Y, NR1D2, NR2C2, NR3C1, NR3C2, NRF1, NRIP1, NRXN3, OLFM3, OPRM1, OSBPL6, P4HA1, PAK1, PAK3, PCDH7, PDE10A, PDE4B, PDE4D, PDE8B, PDLIM5, PHF21A, PIK3R1, PLAG1, PLCB4, PLCL2, PLD5, PLPPR1, PLPPR5, POU2F1, PPFIA2, PRKAA2, PRR16, PTPN13, PTPRR, RASSF8, RBM17, RBMS1, RBPJ, RFX3, RIMS1, ROBO2, RORA, RORB, RUFY3, RYR2, SATB1, SCMH1, SCN8A, SCN9A, SDK1, SERPINI1, SERTAD2, SGCZ, SH3RF1, SLC12A2, SLC7A14, SLIT2, SMAD1, SMAD4, SNCA, SNTG1, SOX5, SPATS2, SPATS2L, SPRED2, SSBP2, SSX2IP, ST6GAL2, STAT5B, STAU2, STMN2, STXBP6, SUPT3H, SYBU, SYT1, SYT14, TBL1XR1, TCF4, TET1, THOC2, THRB, THSD7B, TMEFF2, TMEM117, TMEM150C, TMEM196, TSC22D1, TSC22D2, UGP2, WASF1, ZBTB20, ZBTB25, ZEB1, ZFP30, ZFPM2, ZFX, ZNF148, ZNF280D, ZNF385B, ZNF398, ZNF438, ZNF462, ZNF521, ZNF592, ZNF607, ZNF644, ZNF652, ZNF697, ZNF704, ZNF804A, ZNF827, ZNF891
Column: mmc7.xlsx-Novel_Psychiatric_Risk_Genes-Gene

Genes (1148): AANAT, ABAT, ABCA1, ABCB1, ABCB11, ABCB5, ABCC1, ABCC2, ABCC3, ABCC4, ABCC5, ABCC8, ABCG2, ABL1, ACE, ACHE, ACP1, ACP3, ACTN1, ACY3, ADA, ADAMTSL2, ADCK1, ADCYAP1R1, ADGRL3, ADH1A, ADH1C, ADH4, ADH7, ADIPOQ, ADK, ADM, ADORA1, ADORA2A, ADORA2B, ADORA3, ADRA1A, ADRA1B, ADRA1D, ADRA2A, ADRA2B, ADRA2C, ADRB1, ADRB2, ADRB3, AFP, AGAP1, AGT, AGTR1, AHR, AIFM1, AKAP13, AKR1A1, AKR1C1, AKR1C3, AKR1C4, AKT1, ALB, ALDH1A1, ALDH1A2, ALDH2, ALDH3A1, ALDH3A2, ALDH5A1, ALK, ALPP, AMH, AMPD1, ANGPT2, ANGPTL3, ANKK1, ANKS1B, ANO1, ANO2, ANPEP, ANXA1, AOC1, AOC3, APEX1, APOA1, APOA5, APOB, APOC3, APOE, APP, AQP1, AQP4, AQP9, AR, ARAP1, ARID4A, ARID5B, ARL2, ARRB2, ARSA, ARVCF, ASTN2, ATAD5, ATF3, ATF5, ATIC, ATP10A, ATP1A2, ATP2A1, ATP2A2, ATP2B1, ATP2B2, ATP2B3, ATP2B4, ATP2C1, ATP2C2, ATP4A, ATP4B, ATP5F1D, ATP7A, ATXN2, AVPR2, B2M, BACE1, BAG6, BAX, BAZ2B, BCHE, BCL2, BCR, BDNF, BGLAP, BLM, BMP5, BMP7, BMPR1A, BMPR2, BRD2, BRD3, BRD4, BRDT, BST1, C1R, C1S, C3, C4A, C4B, C5, CA1, CA10, CA12, CA2, CA3, CA4, CACNA1A, CACNA1B, CACNA1C, CACNA1D, CACNA1E, CACNA1F, CACNA1G, CACNA1H, CACNA1I, CACNA1S, CACNA2D1, CACNA2D2, CACNA2D3, CACNA2D4, CACNB1, CACNB2, CACNB3, CACNB4, CACNG1, CACNG2, CACNG3, CACNG4, CACNG5, CACNG6, CACNG7, CACNG8, CADM2, CALCA, CALCB, CALY, CAMK2B, CAMK2G, CAMLG, CARD16, CARTPT, CASP1, CAT, CAV1, CBFB, CBX1, CCDC51, CCHCR1, CCK, CCKBR, CCL11, CCL17, CCL18, CCL2, CCL4, CCL5, CCR2, CCR4, CD14, CD163, CD19, CD1A, CD2, CD22, CD247, CD274, CD276, CD33, CD34, CD38, CD3D, CD3E, CD3G, CD4, CD52, CD55, CD70, CD79B, CD80, CD86, CDH13, CDH2, CDH4, CDK1, CDK4, CDKL5, CDKN1A, CELF4, CERKL, CES1, CETP, CFHR4, CFL1, CFTR, CGA, CHAT, CHRFAM7A, CHRM1, CHRM2, CHRM3, CHRM4, CHRM5, CHRNA10, CHRNA2, CHRNA3, CHRNA4, CHRNA7, CHRNA9, CHRNB1, CHRNB2, CHRNB4, CNR1, CNR2, CNTF, CNTN4, COL1A1, COL26A1, COL2A1, COL3A1, COMT, COX8A, CP, CPB2, CR2, CREB1, CREBBP, CRH, CRHBP, CRHR1, CRHR2, CRP, CRY1, CRYGD, CSF2, CSF2RA, CSF2RB, CSF3R, CSMD1, CST3, CTLA4, CTSB, CTSC, CXCL10, CXCL12, CXCL2, CXCL8, CYB5R1, CYB5R2, CYB5R3, CYB5R4, CYBA, CYP11B2, CYP19A1, CYP1A1, CYP1A2, CYP1B1, CYP2A6, CYP2B6, CYP2C18, CYP2C19, CYP2C8, CYP2C9, CYP2D6, CYP2E1, CYP2J2, CYP2R1, CYP3A4, CYP3A43, CYP3A5, CYP3A7, CYP4F2, CYP51A1, CYP7B1, DAOA, DBH, DCK, DDIT3, DDIT4, DEFA1, DGAT2, DHFR, DIABLO, DLG4, DMD, DNAAF9, DOK5, DPP6, DPYD, DPYS, DRD1, DRD2, DRD3, DRD4, DRD5, DSE, DTNBP1, DTYMK, DUX1, E2F1, ECHS1, EDN1, EDNRA, EED, EEF2, EGFR, EHF, EHMT2, EIF2AK4, ELANE, ELOVL4, ENO2, EPB41, EPCAM, EPHB1, EPHX1, EPM2A, EPOR, ERBB2, ERBB4, ERCC1, ERCC6, ERICH3, ESR1, ESR2, ESRRA, F10, F11, F12, F13A1, F13B, F2, F2R, F2RL1, F3, F5, F7, F8, F9, FAAH, FAS, FASN, FASTKD3, FCER1A, FCER1G, FCER2, FCGR1A, FCGR2A, FCGR2B, FCGR2C, FCGR3A, FCGR3B, FCGRT, FCHSD1, FCN2, FEN1, FFAR4, FGA, FGB, FGF1, FGF2, FGF23, FGFR1, FGFR2, FGG, FIP1L1, FKBP5, FLT1, FMO1, FMO3, FN1, FOLH1, FOLR1, FOLR2, FOS, FOXA3, FPR1, FSHR, FTH1, FTL, FTO, FUT2, G6PD, GAA, GABBR1, GABRA1, GABRA2, GABRA3, GABRA4, GABRA5, GABRA6, GABRB1, GABRB2, GABRB3, GABRD, GABRE, GABRG1, GABRG2, GABRG3, GABRP, GABRQ, GABRR1, GABRR2, GABRR3, GAD2, GAL, GALC, GALNT2, GALR1, GATA3, GCG, GCGR, GCKR, GCLC, GDNF, GFAP, GFER, GGT1, GHR, GHRHR, GHRL, GHSR, GIPR, GJA1, GLA, GLCCI1, GLDC, GLP1R, GLP2R, GLRA1, GLRA2, GLRB, GMNN, GNB3, GNRH1, GPER1, GRIA1, GRIA2, GRIA3, GRIA4, GRID2, GRIK1, GRIK2, GRIK3, GRIK4, GRIK5, GRIN1, GRIN2A, GRIN2B, GRIN2C, GRIN2D, GRIN3A, GRIN3B, GRK4, GRK5, GRM1, GRM3, GRM5, GRM7, GRP, GSK3B, GSR, GSTA1, GSTM1, GSTM3, GSTP1, GUCA2A, H2AX, HADH, HAO1, HBA1, HBB, HCN1, HDAC9, HDC, HEXA, HEXB, HGF, HIF1A, HLA-A, HLA-B, HLA-C, HLA-DQB1, HLA-DRA, HLA-DRB1, HLA-DRB3, HLA-DRB4, HLA-DRB5, HMGB1, HMGCR, HMOX2, HNF1A, HNF4A, HNMT, HOMER1, HPGD, HPGDS, HPN, HPSE, HRH1, HRH2, HRH3, HSD11B2, HSD17B10, HSP90AA1, HSPA1A, HSPA1L, HSPA4, HSPA8, HSPB1, HSPG2, HTR1A, HTR1B, HTR1D, HTR1E, HTR1F, HTR2A, HTR2B, HTR2C, HTR3A, HTR3B, HTR3C, HTR3D, HTR3E, HTR4, HTR5A, HTR6, HTR7, HTT, HYKK, IBSP, ICA1, IDE, IDH1, IDO1, IFIT1, IFNAR1, IFNAR2, IFNG, IFNGR1, IFNGR2, IGF1R, IGF2, IGFBP1, IKBKG, IL10, IL11, IL11RA, IL12B, IL13, IL15, IL17A, IL18, IL1A, IL1B, IL1R1, IL1RN, IL2, IL21R, IL23A, IL2RA, IL2RB, IL2RG, IL3RA, IL4R, IL5, IL5RA, IL6, IL6R, IMPDH1, INHA, INHBA, INSR, INVS, IRS1, ITGA2B, ITGA4, ITGAL, ITGAM, ITGAV, ITGAX, ITGB1, ITGB2, ITGB3, ITGB7, ITPA, JAG1, JUN, KAT2A, KAT2B, KCNA1, KCNA5, KCNE1, KCNH2, KCNJ1, KCNJ10, KCNJ11, KCNJ12, KCNJ14, KCNJ15, KCNJ6, KCNJ8, KCNK10, KCNK18, KCNK2, KCNK3, KCNK9, KCNMA1, KCNN4, KCNQ1, KCNQ2, KCNQ3, KCNQ4, KCNQ5, KDM4A, KDM4E, KDR, KIF6, KIT, KLB, KLKB1, KLRK1, KMT2E, KRAS, KRT18, LAMB3, LCAT, LDLR, LEP, LEPR, LHCGR, LIPA, LIPC, LPA, LPAR2, LPL, LRP1B, LRRC15, LST1, LTA, LTB, LTF, LYN, M6PR, MACROD2, MAML3, MAOA, MAOB, MAP2, MAP2K4, MAPK1, MAPK14, MAPK8, MAPKAPK2, MAPT, MASP2, MB, MBP, MC1R, MC2R, MC4R, MCPH1, MDGA2, MED19, MET, METTL21A, MICA, MICB, MIEF2, MLN, MMP1, MMP12, MMP2, MPHOSPH8, MPL, MPO, MR1, MRC1, MRPL36, MS4A1, MS4A2, MSANTD1, MT-CO1, MT-ND1, MT2A, MTHFR, MTNR1A, MTNR1B, MTOR, MTR, MTRR, MYC, MYD88, MYO9B, MYOCD, NALCN, NAPEPLD, NAT2, NCAM1, NCF4, NECTIN4, NEDD4L, NEFM, NEU3, NFATC1, NFE2L2, NFIB, NFKB1, NGF, NISCH, NKX6-1, NME1, NME2, NOS1, NOS1AP, NOS2, NOS3, NOTCH1, NPAS3, NPC1, NPPC, NPR2, NPSR1, NPY, NPY1R, NPY5R, NQO1, NR1H3, NR1H4, NR1I2, NR1I3, NR3C1, NR3C2, NR4A1, NR5A1, NRG1, NRG3, NRP2, NRXN1, NT5C1A, NT5E, NTF3, NTRK1, NTRK2, NTS, NUBPL, OAS1, OASL, OCA2, OGG1, OPN4, OPRD1, OPRK1, OPRM1, OR10P1, ORMDL3, OXTR, P3H3, PAH, PAPLN, PARP1, PAX2, PAX8, PBRM1, PC, PCSK9, PDCD1, PDE3A, PDE3B, PDE4A, PDE4B, PDE4C, PDE4D, PDE5A, PDF, PDGFRA, PDGFRB, PDK1, PDYN, PER1, PGAP6, PGD, PGF, PGM1, PGR, PHETA2, PI3, PICK1, PIK3CB, PIK3CG, PLA2G10, PLA2G1B, PLA2G2A, PLA2G4A, PLAGL1, PLAT, PLAU, PLAUR, PLCD3, PLEKHA6, PLEKHH2, PLG, PLIN3, PLK1, PMP22, PNPLA3, POLH, POLI, POLK, POLR3G, POR, POU5F1, PPA1, PPA2, PPARA, PPARD, PPARG, PPIB, PPM1A, PPP1R1B, PPP3R2, PPT1, PPY, PRG2, PRKAA2, PRKAB1, PRKAB2, PRKAR2B, PRKCB, PRKCD, PRKCE, PRL, PRLR, PROC, PROS1, PROX1, PRRC2A, PSMD14, PSORS1C1, PTEN, PTGER1, PTGER3, PTGIR, PTGIS, PTGS1, PTGS2, PTH, PTH1R, PTH2R, PTPRC, PTPRN2, PZP, RAB9A, RABEP1, RABGAP1L, RAC2, RAD52, RALBP1, RARA, RCE1, RECQL, REEP5, RFK, RFPL4B, RGL4, RGS2, RGS4, RHBDF2, RHD, RIMS1, RMP24, RNASEH2A, RNF112, ROCK2, RORA, RORC, RPE65, RPP30, RPS19, RPS6KA3, RPSA, RPTOR, RRM1, RRM2, RRM2B, RRP1B, RTKN2, RUNX1, RXRA, RYR1, SAA1, SACM1L, SAG, SCAP, SCD, SCN10A, SCN11A, SCN1A, SCN1B, SCN2A, SCN2B, SCN3A, SCN3B, SCN4A, SCN4B, SCN5A, SCN7A, SCN8A, SCN9A, SCTR, SDF4, SELP, SEPTIN3, SERINC5, SERPINA6, SERPINB2, SERPINC1, SERPIND1, SERPINE1, SFTPA1, SH2B1, SHH, SIGMAR1, SKIC3, SKOR2, SLAMF7, SLC10A1, SLC18A1, SLC18A2, SLC19A1, SLC1A1, SLC22A1, SLC22A11, SLC22A2, SLC22A6, SLC22A7, SLC22A8, SLC25A20, SLC25A31, SLC26A9, SLC28A1, SLC28A2, SLC28A3, SLC29A1, SLC2A1, SLC2A4, SLC39A14, SLC39A8, SLC46A1, SLC47A1, SLC4A1, SLC4A8, SLC52A2, SLC6A1, SLC6A15, SLC6A2, SLC6A3, SLC6A4, SLC6A5, SLC6A9, SLC7A11, SLC7A5, SLC9A9, SLCO1A2, SLCO1B1, SMAD3, SMDT1, SMN1, SMN2, SNAP25, SNAP91, SNCA, SNX9, SOAT1, SOCS3, SOST, SPOPL, SRI, SRP19, SRPRB, SST, STAT3, STN1, STS, SULT1A3, SULT1A4, SV2A, SYP, SYT2, TAAR1, TAC1, TACR1, TACSTD2, TAOK3, TARDBP, TARP, TAT, TBC1D1, TBX2, TBXA2R, TBXT, TCF19, TCL1A, TDP1, TEK, TEX10, TFAP2A, TFPI, TG, TGFB1, TGFBR2, TGM2, TH, THPO, THSD7B, TJP1, TK1, TLR2, TLR4, TMCO6, TMEFF2, TMX2, TNF, TNFRSF11A, TNFRSF11B, TNFRSF17, TNFRSF1A, TNFRSF1B, TNFRSF8, TNFSF11, TNFSF13B, TNIK, TNRC6A, TOP1, TOP2A, TOR1A, TP53, TPH1, TPH2, TPM3, TPMT, TRAF3IP2, TREML4, TRH, TRPC1, TRPV1, TSHR, TSLP, TSPO, TSPYL1, TUB, TUBA1A, TUBA1B, TUBA1C, TUBA3C, TUBA3D, TUBA3E, TUBA4A, TUBB, TUBB1, TUBB2A, TUBB2B, TUBB3, TUBB4A, TUBB4B, TUBB6, TUBB8, TUT7, TXNRD2, TYMS, UBE2N, UGT1A1, UGT1A10, UGT1A3, UGT1A4, UGT1A5, UGT1A6, UGT1A7, UGT1A8, UGT1A9, UGT2B10, UGT2B15, UGT2B7, USP1, USP24, USP9Y, UST, VAMP1, VAMP2, VDR, VEGFA, VEGFB, VHL, VIP, VWF, WBP2NL, WRN, XBP1, XDH, XIAP, XK, YES1, ZBTB4, ZIC4, ZMAT4, ZNF385D
Column: mmc8.xlsx-Sheet1-Unnamed_1

Paper: PMC12648111 (part 2 of 3)
